Paper: PMC11221946
Source: Rummagene, which extracts columns of genes from supplementary tables. Genes are given as human symbols even where the study used another organism, and not in the table's order.

Column: 4896940.f1.docx-0-Gene
Genes (164): MRPS22 CDY1 KLK3 ERCC3 INHBB GTF2H5 APC CYP11A1 RANBP3 GAPDH SOX8 WNK3 CASP3 PABPC1 AKR1C2 SRD5A2 PPP1R12A DMC1 KNL1 DHX37 SOX10 WT1 NPHS2 DECR1 CDY2B TOE1 FGF5 DDX3Y GATA4 ERCC2 WNT5A CFTR MAMLD1 FGFR3 TP63 HSPA2 CYP19A1 DHH SIN3A CYP17A1 QPCT ZFPM2 SPMIP6 WWOX DKKL1 TWNK DMRT1 HSPB2 RAD21L1 PPP2R3C SPATA16 RXYLT1 GADD45G TSPY1 ING2 MAP3K4 CYP2B6 CDY2A BCL2 AMH HSPB1 PAICS RSPO1 CYP21A2 HSPA4L PIK3CB MPLKIP ESX1 IGF1 BMP15 LHCGR RNF113A PBX1 HSD17B3 CCND1 ETV5 PMM2 BRD2 PLK4 DMRT3 GTF2E2 VAMP7 FANCA HSFY1 AR CYP2R1 FOXF2 PGAM1 DDX4 NR5A1 FMR1 SRY TSPY3 PIK3CA SNRNP70 FSHR HSPB3 FGF9 HSFY2 PIK3CD TSPYL1 SPATA17 SOX3 DIPK1A PIK3CG LRRC8A HLA-A PPIG CCNA1 CTNNB1 CBX2 MAP3K1 CLDN11 STARD8 DMRT2 RPL5 FANCM STK11 ADGRG6 FLNB PSMC3IP CD38 RAC1 CDK2 GJA1 IL1RN SOX9 USP9Y STAR SGSM3 DHCR7 AKR1C3 HSD17B4 BPY2 FASLG SSRP1 ZFY AKR1C1 PTPN11 GART GNRHR TSPY10 LRP6 DAZ1 KIT LHX9 SPIDR HHAT F8 DDR1 SPATA9 PABPC3 NR0B1 ENTREP1 BCL10 REC8 SHBG NUPR1 DAZ2 TEX101 HSD3B2 PRPS2 NUP107 INSL3
